Paper: PMC4480409
Gene lists read by software from the paper's tables and supplementary files (Rummagene). Names were converted to human gene symbols, whatever the organism studied; row order is not kept.

Column: 15-0421-Techapp-s1.pdf-0-Protein
Caption: closely related to genes of A/Alberta/01/2014(H5N1), although the 2 viruses differed by 32 aa (**Technical Appendix**)  Technical Appendix. Amino acid comparison of avian influenza viruses and sequences from the Global Initiative on Sharing All Influenza Data database
Genes (5): PBRM1, KRT31, PTPN11, XK, LZTR1
